Paper: PMC13728808
Gene lists read by software from the paper's tables and supplementary files (Rummagene). Names were converted to human gene symbols, whatever the organism studied; row order is not kept.

Column: mct-25-1056_supplementary_tables_suppst.docx-0-KINOMEscan_gene_symbol
Genes (176): CSNK1E PDGFRA WEE1 PKMYT1 FLT4 TIE1 PIM3 PLK3 RAF1 MYLK2 RET SRPK3 CAMK2A PRKCE PRKD2 CAMK1G CSNK1D PHKG1 GRK4 BMPR2 PIK3CB PAK1 EPHB4 IRAK1 CAMK4 DCLK3 CSNK1G2 PAK3 PHKG2 CSK PIP5K1C EPHB3 CDK15 NTRK2 ROS1 TNIK DAPK1 MAPK1 PAK5 TEC MAP3K9 NEK11 CDK14 RIPK1 DMPK STK38L PAK6 FGFR3 AAK1 PIK3C2G MAPK9 NTRK3 EPHA1 FGR EPHB6 EPHA4 IKBKE GRK7 BTK INSR EIF2AK2 EPHA5 GSK3B PRKG2 BRSK1 PI4KB SRMS FRK HIPK3 PIK3C3 PLK2 FES RIOK1 RIPK4 TESK1 PDPK1 WNK1 CAMKK1 MARK1 STK17A LCK HIPK2 PKN2 EGFR EPHA6 NEK6 EPHA2 CSNK1G3 NEK2 AKT3 PRKG1 WEE2 CILK1 MAP3K11 PIK3CG ERBB2 LATS2 TTK NUAK2 STK11 HIPK4 INSRR PRKCQ GRK1 PIP5K1A CDKL5 TLK1 CDK18 HUNK ACVRL1 STK24 PAK4 CDK8 MAPK8 CDK3 TNK1 STK3 MAP4K1 PTK6 FGFR2 CSNK2A2 PIP4K2B ANKK1 ROCK2 ERBB4 CLK3 EPHB2 IKBKB PIK3C2B EPHA7 STK17B CSNK2A1 PLK1 MAPK10 IRAK4 CDK16 PRKCD CDKL3 ERN1 NLK CAMK2G DDR2 FLT1 MAPK7 CAMKK2 BUB1 AURKB SIK3 WNK3 PLK4 RIPK2 CHUK NEK3 EIF2AK1 HASPIN DSTYK TXK TNNI3K PTK2 RIOK2 GRK2 PIM2 SGK2 PIM1 TGFBR2 BLK PDGFRB DYRK2 HCK PIK3CD CDK4 PIK3CA BMX CDC42BPG DDR1 MARK2

Column: mct-25-1056_supplementary_tables_suppst.docx-0-KINOMEscan_gene_symbol_1
Genes (183): MARK4 CSNK1A1L MAP3K13 STK33 EPHA8 TNK2 PIKFYVE TGFBR1 CDK7 AURKC MAP3K15 STK10 MAP2K2 MYLK MYLK4 ULK1 NIM1K BMPR1A MYO3A LYN EPHA3 GRK3 SRC MKNK1 MAP3K6 WNK4 MAP3K1 PTK2B CLK4 PRKCI MAP2K4 MAP4K3 AURKA IRAK3 LTK MAPKAPK5 MST1 EPHB1 DAPK2 ACVR1B PRKCH MERTK MYO3B TSSK3 STK35 SYK ULK2 SGK3 TAOK3 SRPK1 RPS6KB1 ULK3 CDKL1 TAOK2 TRPM6 MAP2K5 FER NUAK1 ROCK1 MAP4K2 CAMK2B SBK1 STK32C PRKX SRPK2 LIMK2 RIOK3 CAMK1D AKT1 STK16 CDKL2 BMPR1B STK39 COQ8A ACVR1 MAP4K4 NEK10 MAP3K3 MTOR CDK11A BRSK2 ITK MAP4K5 CLK2 CLK1 LATS1 MAP3K5 TBK1 PRKD1 ERBB3 MAP2K1 PAK2 TEK ABL2 AKT2 TLK2 TAOK1 MAP3K20 MAP2K7 TYRO3 NTRK1 GAK STK32A SGK1 PKN1 ACVR2A AXL PIP4K2C MET LRRK2 ALK CDK2 DCLK1 SLK OSR1 MAPKAPK2 FGFR1 CDC42BPA ZAP70 FGFR4 BRAF TSSK1B GSK3A NEK9 CDC42BPB CSF1R CIT STK32B MAP3K10 IGF1R CDK9 SIK2 MAP3K4 LIMK1 WNK2 CSNK1A1 NEK4 CDK5 STK25 CDK11B MUSK MAP3K19 SNRK MINK1 FLT3 MKNK2 CAMK1 STK36 MAP3K2 DYRK1A CHEK2 MARK3 VRK2 KDR MAP2K3 CHEK1 FYN CDK13 CSNK1G1 MAST1 MAPK15 CDK17 CASK STK26 DAPK3 BMP2K MAP2K6 CAMK2D NEK5 MAK NEK7 ACVR2B DYRK1B KIT MAPK3 HIPK1 MELK MST1R COQ8B NEK1 DCLK2 PRKD3 MATK

Column: mct-25-1056_supplementary_tables_suppst.docx-1-Kinase
Genes (102): MASTL JAK3 AKT2 MAP3K6 TXK GRK6 SRPK1 MAP3K1 LATS1 CLK3 CHEK2 TEC MELK STK16 RET CAMK4 JAK1 MAST3 GRK2 MAPK10 BTK ABL1 WNK3 AKT1 WEE1 IRAK4 MAP2K1 KSR2 ZAP70 FGR TAOK1 LCK MAPK3 ROCK2 PLK2 SRPK2 IRAK1 NTRK3 PRKCQ EPHB1 CDC42BPG INSR FLT3 EPHA3 EGFR EPHA6 SGK2 EPHB2 DYRK4 PRKCE WNK2 TTBK2 WNK1 MARK3 SIK3 RAF1 BRAF RIPK4 TTBK1 MYO3A RIPK2 CAMKK2 BRSK1 DMPK EPHB3 DYRK2 MAP3K21 PAK1 NEK7 NEK11 MAPK9 BLK ITK DYRK1B TNK2 LIMK2 CSNK1G2 ALK MKNK2 STK11 RPS6KA6 LIMK1 HIPK3 MAP2K5 DCLK1 BRSK2 MAP2K3 RPS6KA1 DDR1 NEK6 NEK3 ROCK1 TNIK SIK1 EPHA8 DCLK2 PASK FYN TLK1 TSSK2 PAK5 NTRK1

Column: mct-25-1056_supplementary_tables_suppst.docx-1-Kinase_1
Genes (102): EPHA7 MAPK8 SRMS TESK2 GRK4 PAK3 ULK3 MAP2K7 HIPK2 CAMKK1 SYK EPHA1 FGFR4 FGFR2 NTRK2 PRKX PTK2B DSTYK HIPK1 LYN CLK1 GRK7 EPHA4 PAK2 RPS6KA2 NEK2 PTK6 FER SGK1 MYLK3 AXL SNRK MAK PAK4 PRKCH GRK5 NEK5 VRK1 MUSK MAP2K2 TYK2 ULK2 MAP3K2 ULK1 PRKCZ SIK2 FGFR1 BMPR2 STK33 CHEK1 TBK1 LRRK2 DDR2 CSK EPHB4 EPHA5 CLK2 MARK4 AKT3 PLK3 MYLK4 TESK1 HCK MAPKAPK3 KSR1 TNK1 RPS6KA3 EPHA2 MKNK1 MAP3K3 MAP2K4 DAPK1 TLK2 DAPK2 GRK3 PAK6 NEK1 DYRK3 JAK2 NIM1K IGF1R SBK1 MAPKAPK2 LATS2 MAP2K6 PIM3 PIM2 PLK1 TGFBR2 STK26 CLK4 NEK9 HIPK4 PIM1 ARAF MARK1 NEK4 FGFR3 NLK CSF1R VRK2 GRK1
